Paper: PMC8318569 (part 2 of 2)
Source: Rummagene, which extracts columns of genes from supplementary tables. Genes are given as human symbols even where the study used another organism, and not in the table's order.

Column: ERJ-00221-2020.Table_S5.xlsx-AnalysisSheet_TGFb_D13-endo
Genes (1155): APOL1 HAPLN3 USF1 BATF2 EOGT LRRTM2 IL7 HOXD10 ZNF202 KLF2 ITPRIP MOB3C SLC10A7 PI4K2B NFKB2 CSF3 SPATA2L ARGLU1 TCF4 PHACTR2 ADAM15 GRB10 EXOC6 TAF5 CYP26B1 APOLD1 ZNF646 TMCC3 MAP4K2 SYT1 PCDH1 MOGS STARD3 GPR146 CPT1C ZNF154 CDC14A TBX3 SAMTOR MYZAP SPIN4 AGFG2 TRIM58 MINDY1 SLCO2A1 USP46 EIPR1 PITPNM2 SLC24A1 DYRK3 CPNE2 DIPK1B ADAMTS6 HHEX HSPG2 ASB9 LPAR6 ATP8B1 OTC HEY1 BFSP1 GIMAP5 NAIF1 RXFP1 LDLRAD3 ZNF17 TMSB4Y OPLAH GIMAP1 SYP SENP7 DECR2 CXCL11 BMPR2 FAM124A STXBP6 DCLK2 VIP ARL15 MEF2C PASK ARHGAP23 NOTCH4 PLCG2 HARS2 SLC12A2 ANO2 MYO18A GINS3 SFI1 TEAD2 SIPA1L2 ARC ARSG LRRC14 GBP4 IL18R1 PLXND1 SEMA3F FAM43A GPRC5B SYNE2 BTNL9 POLR2J3 MYRIP SOSTDC1 KDR PRXL2B XKR6 F2RL3 ZNF559 MRNIP RSAD2 SCYL3 ANKRD46 PUS7 CCNL2 CHRM3 FLT4 MEGF6 ITPKB AQP1 HES1 S100A16 FGD6 ANXA2R CD93 TMEM26 EDNRB SEMA4C CLEC1A SLC39A14 EBLN2 ETS2 ACVRL1 SEMA3G ELAC1 LRRN2 ACAD10 CA4 TNFAIP1 BST2 RBMS2 KCNMB4 CDKAL1 EXOC7 MANSC1 CHST4 PITPNM3 RXRG KIF17 CCDC85B NOTCH1 RAPGEF4 YES1 TAP1 AGPAT5 ABCC10 ECE1 H4C16 ARHGAP29 SUN1 PLA1A KALRN SLFN12 PLPP6 SNTG2 PPFIA3 NFS1 PML PCGF2 TM4SF1 TBC1D15 DHX58 EPHB4 ZNF211 HLA-DOA TMSB15A CDCA7L STOM SH3BP4 ZBTB6 CEP112 AMMECR1 SOX17 OPTN RDX ZNF35 KLK1 SWAP70 SSUH2 ZNF691 MIEF2 PDLIM1 KLF8 EGFL7 IFNGR1 ID3 ST8SIA6 KIF26A TMEM88 CRMP1 AFAP1L1 SNAP23 B3GALNT1 MTRF1 KL USP51 C9orf40 CAV2 RAMP2 FAM117B RAPGEF3 PIEZO1 LNX1 FLOT2 TMTC4 AFG2A ASB6 ENG PKP4 TNFRSF8 GRPEL2 DIPK2B ZBTB16 APOBEC3D ZBTB17 CUBN CDK17 FAM171A1 ZNF543 PAN2 AFAP1L2 POSTN ACKR5 CEMIP2 GIPC2 STC1 NOL4L ELMO1 ZNF708 CNTNAP3B ESAM ATXN1L ESR2 CTNNAL1 AACS CPLX1 GMDS KCNN2 ZNF799 VWA1 CDK2 NMNAT2 MFNG GCOM1 GNL1 CHD7 PPP1R13B NEMP1 HDAC9 TMC7 ZNF329 LPCAT4 KIF12 ZNF184 VIPAS39 ADAMTS9 ENOX2 UBE2Q2 CD320 CPXM2 DTX1 AP3M1 TNFSF10 SNRK SHC2 SULF2 FAM241A LAYN SASH1 DNAJC14 MOV10 EDN1 NR2C2 ANKRD36C SLC26A6 ZNF571 TMEM94 EFCC1 SLC41A1 ATP7B ZNF554 GRB14 CHL1 RAB11A GPIHBP1 HIP1R RENBP TEK ST6GAL1 HELZ2 VWA7 SEC24B SLC25A30 PLCB4 DDIT4 JAM2 XXYLT1 PRKCH ZFYVE19 SLC25A15 PNMT ARRDC2 THTPA ZNF385D MEIS2 ZDHHC8 MAGI1 MXD4 ATP6V1B1 CCL23 SMAD1 RTTN TCF15 ABHD17C SLC27A3 TBCD DDX51 LEF1 TSPAN5 ROBO3 PDCL MYSM1 KANK3 TINAGL1 RGS9 ZNF430 TAF1C FZD4 DOC2B ANKDD1B AMFR PPP2R5B ACE HACE1 RIC8B PKHD1L1 ITGA3 NUAK1 TBXA2R MMRN2 NPDC1 GPR68 VWF MRTFB OCLN SLC60A2 TRIB2 TMEM150C PCMTD2 ADM5 THBD AKAP19 THSD7A ZNF548 DPY19L3 ZC3H12C PPP3CC ZNF616 IFI44 SLC44A2 ZC4H2 PPARGC1B FUT1 ZNF454 AVPR2 POLA2 TCN2 TAMALIN SELE SHE BHMT2 TFPI TDRD10 RHOC AP3M2 CEP76 PTPRR HIF3A TNR ADGRF5 HSPB8 ENHO RTN1 EHD4 ACKR2 NTS CEP68 ZNF792 LYVE1 TBC1D8 DOCK9 HDGFL3 HYAL2 GIPC3 PLCD3 ADGRG1 BCR GDPD3 N4BP3 ANGPT2 RALA GDPD5 ZNF433 ZBTB3 AQP7 VEGFC HTRA2 AK4 NASP ZNF521 FLNB DYSF ZNF829 PLEKHG5 CTTNBP2NL LRRC1 SYN2 PECAM1 FAM219A SELP MMRN1 CALCRL CUL9 SNCAIP RALGAPA2 ZNF501 TRIOBP GPR4 CYTL1 S1PR1 ZIK1 BAALC PIR ZNF347 CDH24 MYO6 SLC2A13 NBPF15 TNFRSF11B FLT1 RASIP1 ARHGEF3 SPHK1 NR4A1 SFXN2 TSPAN7 TMEM140 ZNF195 PCDH12 PRRG1 ITGA9 EPB41L4A RAB15 DPY19L4 SIN3B GATA2 SDCBP2 PALD1 SAMD14 CCM2L KCTD12 TDRD7 THEM6 IFI27 ADAMTS4 WSCD1 GNG11 CTNND1 SOCS3 ZDHHC24 LRP5 LYPD5 IRF4 PREX1 ASAP2 SHC1 ADGRL4 PCDH17 RELB SULT1E1 MEAK7 CASKIN2 TSPAN18 ACACB FGF12 E4F1 SLC6A4 TBC1D4 EML3 SHLD2 SLC35G2 KLHL5 IL18BP RELL1 FAM110D POLD1 COX18 EMCN ARHGEF12 ZNF470 RTP4 RASL10B RCC1L ZNF641 JAG2 NOC2L TLNRD1 EPHA4 HECW2 CORO6 SOX18 PREX2 MBOAT2 INTS3 ADCY4 SEMA3A SPTBN5 SDE2 FBH1 PDZRN4 FRMD4A CD200 ZNF680 RHOJ SERPINB6 RCAN1 TIPE1 TNFRSF25 LENG8 IFIT3 ATG4A CDH5 EGR3 CX3CL1 MON1B PPP1R3F PLEKHG1 ZNF737 ID1 CCDC141 CLEC14A TJP1 BCAM S100A3 DLL1 ZNF765 PTPRG EFNB2 ABCD4 BMP2K TSPAN17 HPGD PKP1 PEX10 KDM6A COG4 USHBP1 CLDN5 KBTBD11 JCHAIN MYCT1 METTL4 NOSTRIN APC SHROOM4 CCDC149 NARF EHMT2 NXF3 CMPK2 ATP13A2 MTBP PRPSAP1 RAD51D CASP10 EHD3 EPAS1 RHOBTB1 CDC25B TRABD2A TFIP11 ERG NEURL3 CCL21 DLL4 HTR3C DISP1 THBS4 LDB2 ITGA5 FZD10 DGKE GPT2 INHBB MTG1 ARHGEF10 HERC6 CETP SYTL5 TGIF2 TOX2 TELO2 RNF40 KIAA1671 ECSCR CRAMP1 SEMA6A CLCN4 TIE1 TMEM255B SHROOM1 SEC14L1 MAN2C1 NEDD9 CCDC85A ZNF587B PRCP ATXN7L2 THSD1 STK36 BEND7 EXOC3L1 INPP1 FOXF1 PTPRB NECTIN2 SOCS2 SNTB2 PSEN2 RPS6KA2 UBXN7 SLC3A2 LRRC8A PIK3C2B RANBP17 GSKIP ANKRD50 RAB11FIP5 MAFF TBL3 EEF1AKMT3 FLI1 GUK1 FAM167B HOXD9 TMEM178B SMAD6 AMOTL1 CEACAM1 CLEC3B MSANTD2 TBC1D30 USP39 TP53INP1 AGBL3 ANKRD52 ZDHHC14 CAVIN1 GFOD2 CD109 LIG3 TFPI2 GIMAP2 HSPA12B CCDC68 GIMAP4 SCN3B KLF11 RPGR NFYA ME3 GJC2 RGL2 NRARP SELENON PPM1F WARS1 AP4E1 BTBD3 ELL QTRT2 LRATD1 RNF123 C19orf44 DEPP1 GATB PSKH1 SLC60A1 TIGD6 BMP6 LIFR CDYL2 VAMP5 STARD8 FHIP2A FAM124B SPNS2 MARS2 ZBTB46 PGS1 PRKX LTK SLC14A1 ITGB4 ARL10 GIMAP7 AFF3 PPAT SEMA6B CSGALNACT1 TSPAN12 CCL14 C2CD4B PRUNE1 NDRG4 TMEM204 ZNF671 KNDC1 PDE10A NPR1 EIF3C WWTR1 MAPK12 NFAT5 GIMAP8 PDE2A ADAMTS13 ELOVL2 NOS3 CRIP2 CYP3A5 FAM3D SNAI1 RGS5 POPDC2 CYYR1 LRCH1 DDX60 FGD5 CHST1 KIAA1217 TEAD4 IBA57 SNAP25 SHANK3 GPER1 TIRAP ZNRF3 CPNE8 SCARF1 CDR2L PKN3 ICAM2 HPS5 HRCT1 IDO1 OBSCN TCFL5 EVA1C APOL3 DHH ULBP2 PALMD TRIQK PRICKLE4 TGFBR2 SULT1C4 NOS1 HRH1 VANGL2 CEP135 CEACAM19 ZNF614 PAK4 JCAD BRINP1 ZBTB14 MCF2L KLHL3 PARD6G FRYL KIT IQCJ-SCHIP1 C2CD2 RIPOR1 PLA2G4C CSRNP1 NRN1 NEK3 KLF7 NR5A2 ZNF569 NKTR KCND1 PODXL CNKSR3 DACH1 TXNDC5 TECPR1 NHERF2 NPTXR USP37 SCN3A SLC35F2 LUZP1 TRIM69 ZNF320 RELN ERI2 VCAM1 SLC16A14 HLA-E HID1 TBC1D12 ST6GALNAC3 ZC3HC1 HDAC7 TM4SF18 MPDZ PDE1C ZNF70 CLEC4M ERAP2 RBP5 VARS2 SH3RF3 ZCCHC4 BCAR1 STC2 PRDM5 TTC5 FAM135A PLCXD3 CSNK1G3 LAMA5 RUNDC3B ZSCAN16 ITGA6 ZBTB49 CD300LG HLA-F LOXHD1 QRICH2 ZNF75D IRAK2 SPINDOC RNF144A SHROOM2 EPN2 GFM1 NOVA2 RIMKLB PLCD4 ATRIP RBM14 CPD SOX7 TMTC1 ZNF496 HS3ST1 BEX5 LOXL2 TNFRSF10A SH3BP5 NEDD4 ALS2CL MEOX1 PTP4A3 ZNF101 ARRB1 XKRX TSPAN2 AMOT RAPGEF5 ASRGL1 GPAT2 ILK ZNF224 ZDHHC15 SPTLC2 TRNT1 SH3BGRL2 INKA1 PAPSS2 MFSD6 MAST4 TPST2 PTPRM LCN6 IRF9 CADPS2 NFATC1 ITM2A PRKAR1B NLRC5 GIMAP6 ABCG2 NPR3 IL33 PRSS23 SSTR1 C6orf141 LIPG APP GPATCH1 TXNL4B INTS2 RTN4IP1 DDX59 LRFN4 TMEM44 RTN4RL1 CCDC120 VASH1 TRAF2 DOCK6 MZB1 RFK PEAR1 PRKD2 GARRE1 NOMO1 GORASP1 HOXD8 GJA5 DNASE1L3 PIM3 ART4 KLF10 ZNF366 ACKR1 ENTPD1 IGFBP3 MID1 FKTN ROM1 CBX2 ELK4 IL33R SP6 GSDMD CTSV TBX1 GFOD1 BTN2A1 FRY GIT1 PLCD1 CCDC116 FOXC1 TNS2 SFXN5 FSCN1 BCAR3 C1orf115 CHRM1 TAL1 MYO15B NAA40 EFNB1 LIMS2 PLVAP ZNF573 BTN3A1 XYLT2 BLOC1S5 LHX6 MAP2K5 MAP3K11 DHX57 TAOK2 ZNF43 PAOX NETO2 ZNF608 TSPAN15 ITGA2 PRX KCNN3 ROBO4 ERVFRD-1 TLL1 NREP MARCKSL1 ZUP1 CABP4 ARMC5 EXOC3L2 SERPINE1 PGM2L1 PRKCE ICA1 RASGRP3 PROX1 DGAT1 ABLIM2 ARHGEF19 MAPK6 ZNF814 PLK2 AOC2 ABCB1 F8 PIK3C2A APLN ADAM23 ABLIM3 PTPN14 ZFX ZNF57 SAMD9 WRNIP1 GNA14 ZNF493 ACTR5 PPP1R16B BTN3A2 ADGRL2 FAM107A CPAMD8 ZNF384 CAV1 BMX FAM222A SIPA1 WDR24 CCDC85C ZNF700 L3MBTL1 KCNC4 ILDR2 PPFIBP1 OSBP2 CAVIN2 SEMA6C ARHGEF15 GALNT18 MFAP3 STK32B RAB26 CNTNAP3 PLXNB3 IL17RD ITGA10 POLA1 OLFM1 RMI1 CDC45 COLEC10 SLCO4A1 XAF1 COL15A1 PIK3R3 EHHADH ZNF677 PAPOLG MTUS1 MAP3K6 BACE2 SLFN5 CCDC142 CASZ1 ARAP3 MCC PIGL SLC35D4 USP31 OTUD3 LMO2 SMPD3 ELOVL7 FAM120B ZNF518A ELK3 CHTF18 NES DKK2 ZNF432 ADGRG6 ERVMER34-1 PLCG1 VIPR1 FCN3 IRAK4 PLAT ADRB1 INPP5K ZNF785 ZNF845 BCL6B PGBD1 RAMP3 ENPP2 MIGA2 IZUMO1 DGKH PRPF39 TNFRSF10D ATR ZSWIM4 ZNF100 AFDN PDGFB POLG2 MIER2 LRRC37A2 ZNF334 ART5 HMBOX1 TNFRSF4 ZNF30 NBPF12 CARD10 DCHS1 AMN1 TACR1 LRRC32 TRIM47 SLC52A3 TRMT44 ZNF738 CRHBP MBTD1 ZBTB34 NXN RASL10A PIDD1 HEG1 P2RY1 TMEM100 TSLP MPPE1 FAXDC2 SH2D3C IL27RA TSPAN9 SPAAR DUSP23 SLC25A25 APLNR VWA2 SPATA13 RELCH

Column: ERJ-00221-2020.Table_S5.xlsx-AnalysisSheet_TGFb_D13-epi
Genes (1208): ST6GALNAC5 ALDH3B1 SULT1A2 KIF19 ACAT2 C7orf57 TFAP2C ATOSA CACFD1 KLHDC9 ADAMTS14 TDRKH SLC23A1 TP63 SLC16A5 CHST9 EPB41L5 LRRIQ1 FANK1 CFAP57 C8orf48 TTC9 CYP17A1 TEX26 GPR180 TTC23L RGS22 HSD17B6 CTXND1 NHSL3 WDR93 SFTPA2 NME7 CHIA MCAT ANXA8 ITLN2 EFR3B C1orf116 DNAI2 DNAAF11 GJB7 TMEM178A YIPF1 CDH3 ST6GALNAC1 CCDC30 SEC14L4 S100A2 TSNAXIP1 CAP2 GOLT1A STEAP4 EFHC2 SPEF2 SOX2 ZNF487 SERINC2 MGAT3 NHLRC4 TMEM213 ODAD2 RSPH9 FOXJ1 DNAH6 WDR38 CCDC190 MYBPHL CFAP52 ERP27 MYH14 CFAP90 VSIG2 MUC15 RSPH14 ANKFN1 DYNLT4 DENND2C EFHC1 PERP BDNF TMT1B CLIC6 B4GALNT3 DRC12 SRD5A2 PBLD CCDC78 GALNT3 KRT17 ZNF750 SYT8 TP53AIP1 MAPKBP1 PCP4L1 DNAH10 CCNO SIX1 HOATZ ZNF681 C1orf141 CFAP144 AGBL4 PPP1R1A MLXIPL RETREG1 ZNF462 GAREM1 GABRB3 CAPS2 IDI1 PACRG AMN DLG3 CHAC2 TTC6 CCDC148 CLDN7 CATIP GBP6 TANGO6 MORN5 AHCYL2 LYPD6B EPCAM SPINK5 TMEM190 MCCC2 PRSS22 DCDC1 CPM AGR2 CLXN MGST1 CACNB1 SENP8 ZNF214 SVOPL CSF2 DNAAF6 WDR89 SDR42E1 C1orf87 LMX1A NT5DC1 TLCD1 TPRG1 CCDC17 CFAP157 MACC1 ARFIP2 TTLL10 SFTPA1 CDHR3 USP43 CDH1 RAB27B CNTD1 CIMIP2C SFTPC CCDC160 HYDIN LIAT1 RADX LHFPL3 VEPH1 C6orf52 CEACAM5 NIM1K LNX2 ARL6 LRRC74B MALRD1 TMPRSS13 ZNF69 PSCA FOXA2 GABRP ANO9 CYP2J2 SMPDL3B PEBP4 CYP24A1 SALL2 SLC39A8 STMND1 OSCP1 NSG1 SCTR PXMP4 EZR HSD17B13 RTKN2 F3 CHAC1 CYP2F1 THAP2 PRSS16 MYO5C PTPRF CXCL17 GPRIN2 CCDC181 HMGCS2 PPP1R1B IFT22 IQUB FGF14 CDKL2 ZNF396 PRRG2 BEST4 MS4A15 CFAP68 CCDC33 NKX2-1 ADGB B3GNT7 ZFYVE9 MAP6 ZNF839 KLK13 SRGAP3 AQP5 CFAP46 DMRTA1 NARS2 ENPP5 LRRIQ3 C2orf15 MSMO1 PPP1R42 SPATA17 FMO5 ICA1L WFDC3 EFCAB12 HMGCS1 KIAA2012 TSPAN6 CD164L2 GSTA1 TP73 CLDN8 TMEM212 LMNTD2 PIP5K1B GSTA4 ARAP2 ATP13A4 GPR162 SEC14L3 WNT3A DRC9 SPEF1 HAGHL CTSE TTLL9 USP54 CFAP100 HSBP1L1 DNAAF1 CFAP47 SLPI KRT5 TEX9 FAM3B PRKCI DRAM1 PTK6 MYCL PIP CPLANE2 CIBAR2 PTGFR DMKN ARL5B TRIM2 MUC4 ACSS3 ANKRD1 KIF9 ZNF385B IRAK1BP1 AARD TMEM238 MAP3K21 DNAI1 ALG9 FZD3 PAPPA2 CFAP58 BCO2 CD38 KRT18 ANK3 SPAG16 C4BPA AKAP14 OMG KLK12 SERTAD4 DTHD1 CLIC5 KLK11 TSPAN1 UPK3B TBC1D32 HS3ST6 IL5RA MMAB ABCA13 TAGLN3 LAD1 EPGN TEKT2 ASTN2 LDLRAD1 CLDN18 ANKRD6 CAPN13 PLIN1 CCT6B TST UMPS MID1IP1 CAPSL DYDC2 LRTOMT CACNA2D2 KATNAL1 SPTSSA CFAP221 DRC4 CMTM4 ZSWIM5 TMEM184A MAPRE3 DYNLT2B PPP1R14C SELENBP1 COL28A1 BMP3 SACK1E ZNF182 SCD5 SCGB3A2 POU2AF3 ZBTB42 BICDL2 PIH1D2 SCGB1A1 GGTLC1 ARHGEF16 SPINT2 GGT6 BPIFB1 LIPH MKX FXYD3 MAB21L4 PNMA8A FAM227A PRDX5 SCN1A CDH26 UBXN10 KRT19 EPPIN IFT88 CEP83 DNALI1 SERTM1 RSPH1 KIF3A LAMB3 BEX2 LRRK2 AGTR2 ADH1C ZFAND4 DUOXA1 MTNAP1 RAB36 TMPRSS2 TPPP3 RAPGEFL1 DYNC2LI1 PTPRZ1 CFAP53 THSD7B FYB2 TRIP13 ACVR1C AK8 PRSS12 VWA3B ZNF736 ERI1 RIIAD1 KRT7 S100P CCL28 DNAI7 CFAP141 CATSPERD TNIK SPOCK2 CHP2 CIMAP3 LRRC23 TSPAN13 XAGE2 ILDR1 RP1 SLC51B FAM81B THNSL1 BPIFA1 ROPN1L DNAH7 DNAH12 LMO3 NKX2-8 SFTPB ERG28 FHAD1 TMEM254 LZTFL1 SCGB3A1 MYCBPAP EMP2 CFAP210 PITX1 GANC LRP2 FAM184A BBS12 FAM241B CFAP77 ABCA3 FOXP2 EVA1A ANKRD66 TEKT1 MPP7 CFAP65 PTPRT LKAAEAR1 RBBP8 CNGA4 TACSTD2 DTWD2 SLC27A2 TMEM68 TNNC1 CACNG4 C2orf81 KDF1 AK7 C20orf96 ABCB9 AADAT MYO5B ATP1B1 RIC3 LPAR3 FBXO16 TMEM17 MAGIX SLC7A6 ANKRD65 DZANK1 FBXO36 CFAP70 NPC2 SCD ADGRF1 PACSIN3 TSPAN19 CELSR1 SYDE2 HES2 NHSL1 DNAH2 C6 SHROOM3 DNAJA4 AUTS2 CARF OVOL2 SGPP2 PPIL6 ODAD4 SPMIP6 TINCR LIMD1 TTC22 LGI3 BSPRY ARMC3 RAB3IP EHF KIAA0408 MATN3 GSTA2 TMEM232 ZNF620 HEPACAM2 GRAMD2A PDZK1IP1 VGLL1 SEC14L6 SERPINF2 PLCH1 C11orf65 CFAP69 MYB ESRP1 IQANK1 RNF128 LCN2 SEZ6L2 FAM227B MORN2 RHOV HAS3 KCNQ3 HHAT LRRC34 PRLR ZNF714 DRC7 S100A14 DEGS2 SPAG17 MORN1 EYA1 PLAG1 KCNJ15 CDC42BPG CTXN1 SLC67A2 MAK SNTB1 SMIM22 HSDL2 PIERCE1 ERICH2 LONRF2 TONSL TMPRSS4 DTX4 FAAH ZDHHC1 HSD17B8 KCNH3 PTPRU GAS2L2 CDC20 LAMC2 SLC15A2 ATP8A2 CCDC180 CRYM ARMC2 MBIP ACSM3 TIGD2 DOC2A ALDH1A1 MUCL3 CABCOCO1 TCTN1 TMEM54 ERICH3 TTC29 PRTG SPRYD7 DRC3 CPB1 TMPRSS3 BMPR1B LRRC56 MTCL3 PDE4D WFDC6 METTL27 RARB OXCT1 CIMIP5 FGGY NINJ2 ITGB6 KCTD14 CFAP91 REPS2 TRIT1 PRDM16 PPP1R36 CRISP3 RASEF NCKAP5 LRRC71 MUC1 TMEM45B ALDH3A1 EPB41L4B GRAMD2B EVPL RAB38 ZNF254 CFAP54 CENPM NUP62CL WNT3 KLB MDH1B CLDN3 PLA2G4F C22orf15 DHCR24 SNX30 KLK10 DCDC2 TSTD1 EFCAB6 CCDC40 SCIN MUC16 PRRT3 CLHC1 WDR31 RASGRF1 FAM8A1 ADH7 MT3 TPD52 PLAAT2 AADAC GPRASP2 NEK5 MAP3K9 IRX3 NME5 SDR16C5 FABP6 TOGARAM2 AZGP1 CCDC122 DAPK2 AJUBA PPP1R1C SCAI TMEM139 IFT57 LCA5L TTC39A HHIP IFT54 CFAP184 LRRC20 CNTN5 MKS1 BCAS4 FAM110C ZBBX TNS4 ANKRD29 SLC4A4 ESRRG FOXA1 GSDMB CEP126 CLIC3 PTCD1 MISP PEX11A PROM1 ZNF354B SLC44A4 TMEM97 APOO ZMYND10 DNAAF8 WDR54 KNSTRN PRR15 FBXL2 ARFGEF3 NPHP1 NAGS BIK PATJ SPA17 EPS8L2 TEKT3 CPB2 STK33 GPR160 TMEM268 ZNF8 MAGI3 RAB25 ENTPD3 IQCK PCSK9 DDR1 LRRC36 CIT TOX CXADR NEK11 FAM174A SPDEF SNTN ARHGAP39 ERBB3 TMC4 DNAH9 C2 PLPP2 EFHB CNKSR1 EBP SCEL MEGF11 MAP7 SNX22 HMGB3 EPPK1 SERPINB3 ALOX15B CXCL6 PLA2G10 DSG2 LRRC73 TTLL6 SPRING1 PARD6B SLC27A6 CAMSAP3 DCDC2B CIMIP6 SPATA6L SPAG6 NUPR2 DRC2 DUOX1 PRR18 ANKUB1 ABCC6 CST6 DNAI3 DMBT1 IFT70A AGBL2 FAM229B CYP2S1 CFAP73 KRT15 ZFP3 SAA1 ETV1 WFDC2 SLITRK6 ANOS1 FHDC1 CFAP96 CFAP74 MSLN PRR15L ZKSCAN5 C6orf118 SLC6A14 IRF6 SDC4 AGR3 MAL2 C8orf34 MFSD2A PBX4 CDC20B LMO7 SPACA9 IFT38 TMEM243 CFAP263 FGFBP1 ALOX15 SPATA4 ARSL PROSER2 CCP110 NSUN7 PCSK1N WDPCP TMEM125 GDA ECRG4 SMKR1 ZC2HC1C YOD1 NEBL EPN3 LAMA3 GIPR CECR2 ESRP2 C16orf46 TMEM41B CFAP206 LRRC26 ALCAM DDAH1 DAW1 REEP1 CORIN ACTR3C WIF1 FCGBP CCDC81 MORN3 PRSS8 DRC1 CXCL1 CYP4B1 MACROD2 DOK7 PLS1 MELTF VSTM2L CHGA OSBPL6 CGN CDHR4 TC2N KCNJ2 RIBC2 C11orf97 KRT4 IGIP KLHL35 SIX4 FA2H SCUBE2 FBXO2 PIGR PEG10 NRG1 NAT1 CES3 KATNAL2 DNAH3 SLC41A2 NWD1 TLCD4 B9D2 TYW5 RIBC1 CLCA2 LRRC10B CCDC74B IGSF3 PLA2G3 IFT56 GRHL2 CATSPERE TMEM67 PANK1 DSC3 PKP2 CRB3 SORCS2 GPRC5A DNAH5 USP44 SACK1H FLRT3 FAM174B ESYT3 ZNF774 ATAD3C SDC1 AQP4 BBOF1 STARD10 GRP SAXO4 CFTR CP SH2D3A CYP2B6 ORM1 CCNA1 MUC20 MARVELD3 PDIK1L ASPNAT CHST6 STOX1 NOS1AP CNMD DNAH11 KCNRG FNDC11 WASF3 C3orf52 SPAG1 CADM1 STOML3 RNF145 ATP2C2 COX16 CFAP251 MUC5B KIF21A CAPS BCL7A SFRP5 C4BPB MYRF SQLE VWA3A CDK20 PCBD1 CFAP161 C5orf63 CA13 PRUNE2 ODAD1 ZNF780A TNFRSF19 TOX3 ANKRD45 SH3GL3 MSMB JPH1 CCDC146 KLK14 TSGA10 SH2D4A SLC34A2 CYP4X1 FBXW9 STX19 ZNF232 PABPC4L STAP2 MAPK15 CIMIP2B CDC50B CLTRN CLCNKB SCGB2A1 DLK2 ZNF713 SUSD2 FAM216B PTPN13 SLC22A4 CCDC24 DRC8 BANK1 COBL TM7SF2 ATP6V0A2 MLF1 CFAP95 MRLN GKN2 TUBA4B FAM167A KRTCAP3 WWC2 IL20RA SC5D ZMYND12 IRX2 FBXO15 CTSH RBM24 CCDC14 HOPX HHLA2 C16orf89 CDS1 NR0B2 MFAP3L NECTIN4 DNAAF3 PSPH SFTPD CFAP45 KLF5 CFAP44 SPAG8 CWH43 CERS4 FARP1 TNFSF15 GRHL1 NME9 MAP9 LAMP3 C21orf58 AK9 PCDH20 ERICH5 LARGE2 GJB1 DYNLT5 TTC12 DRC11 WNT7B AP1M2 MEIG1 TMC5 CLDN1 HACD2 PLEKHS1 HACD1 RALGPS1 CCDC170 NR6A1 SFTA2 C9orf152 HNF1B LRRN4 FAM221A C1orf210 SPATA18 MMP7 ADGRV1 KIF27 SH3RF2 PFKFB2 CFAP107 CETN2 SMIM31 CHDH ELAPOR1 BAIAP3 KRT8 TRAF4 GALNT5 ALMS1 FREM2 TRIM29 CEACAM6 ACADL CCDC157 DZIP1L NUDT12 SLC4A11 CENPU SHANK2 RSPH4A TUFT1 ZNF473 FUT2 FLACC1 ECT2L SCNN1A AGER CCDC74A B3GNT8 FGFR2 GPR87 PCSK2 ELF3 NELL2 ERLN ARHGEF4 TJP3 CCDC125 SHISA2 TMEM164 ARHGEF26 ZG16B STRBP TMEM8B MS4A8 RAB17 LIG4 SAXO2 ANGPTL7 COL4A4 HOOK1 MNS1 C11orf16 CD24 COL7A1 GIN1 POU2AF1 ENKUR ZNF117 CLDN16 DYNLRB2 KRT13 EPS8L1 CFAP299 DSP DNER ODAM FUZ CYB5A B9D1 LRRC43 ZNF474 SYNE4 MOCOS NAPSA SLC1A1 GCC1 CA2 NEK10 EFCAB10 SHH TFCP2L1 TCEA3 RASSF7 CAPN9 POLR3A TGM1 COL4A3 ZNF90 FHIT RPS6KA6 TEKT4 APOH ST6GALNAC2 ARHGAP44 TARBP1 MOK MIPEP MYO5A FOLR1 REEP6 CHMP4C APOBEC4 WNT7A CLDN4 KCNK5 MICAL2 DPCD ROS1 DLEC1 FASN HOMER2 KCNK1 THAP9 CFAP276 TSNARE1 DRC10 DRC5 PPP1R16A SLC7A2 SUPT3H CCDC39 NINL MAP3K19 CLGN DNAI4 ABCC4 LRRC46 SCNN1B RBKS SFN RASSF6 SLC16A11 CDC6 FAM47E IRX5 SAA2 CFAP300 PON3 UBE2T LEKR1 PLA2G1B SULT2B1 RNF32 IRX1 NCMAP CXXC4 GDF15 CCDC60 DLGAP1 TMEM92 SCNN1G CRISP2 FSD1L PM20D2 PLEKHB1 C10orf67 HUNK CCDC13 CIMIP1 CFAP43 BCL11A C6orf132 C19orf33 PLEKHG4B FANCF SLC22A3 WWC1 TMEM231 SAMD15

Column: ERJ-00221-2020.Table_S2.xlsx-All-Cell-Type-found-gene
Genes (398): C6orf132 BMP2K CEMIP BSPRY CYGB FGD5 AMPD3 DECR1 NOTCH3 DNAJA4 MYO18A C7 LUM GSDME CTSB COL15A1 MON1B ATP1B1 ALDH1L2 MOGS ABCC4 ARFIP2 CYBA NOP9 CHMP7 CD44 APOE BCAT1 CHDH ARMH3 ARHGAP42 LRP1 ATP6V0D1 APOBR CSRP1 CRYAB CPA3 CTSD BMP1 NES ADH1B COL6A3 MPP1 ADGRF5 BCAM ARRB1 NOC2L DBN1 AIF1 CAP1 MPP7 NT5DC1 C2 CDH1 CGN CTSC MYH10 CPM NID2 DSG2 ADARB1 CASP1 ABCA6 AOC3 CTSS AP3M1 LMOD1 DPY19L3 MMRN1 COL3A1 ARPC2 COTL1 MYG1 ASPN CPD CEBPB CHM A2M CALD1 ARHGEF10L DDX6 CDH13 CASP10 MAD1L1 ARPC3 LTBP2 CA2 ANKRD44 FGF2 CHRDL1 AKAP12 LTA4H DAAM2 LZTR1 CFH CP MACF1 MYH11 LIG3 APBB1IP MMRN2 DCUN1D1 LSAMP ANTXR1 NEXN LYVE1 MAMDC2 AP4E1 CAPN5 COL4A3 ADGRL2 MAGI1 LIMD1 ADAMTS4 ALDH1A3 NOTCH2 COL12A1 MAB21L4 NPNT ABCA8 CFD ALCAM MYO5B NOP2 AP1M2 CLIC5 MOCS1 CSTA GNL1 MSR1 MOV10 AEBP1 CSTB CEP135 NOS3 LRRC8A DMD CDH11 ATP8B1 MYO5A LZTFL1 NOSTRIN BST1 AGPAT5 MACC1 CRISPLD2 MAP1B BTK DYRK1A CDCP1 DNASE1L3 NAGA ITGA5 DLG3 IRAG1 C1R ARAP1 CPNE2 MANBA DIP2A CDC42BPG CLIC3 CD274 CLYBL ANO1 CORO1A ACTR2 CORO1C AGR3 ABCA3 DMXL2 CD163 COL6A5 AP2S1 AMPD2 ARRB2 CYP2S1 ASAP2 ALDH3A1 CD38 CYBB CTSF MFGE8 NID1 CALB2 EXOC6 CTSH ARHGAP25 MAN2B2 MYO1F C3 DST ME3 MXRA8 AZGP1 CAP2 BAZ1A CES1 ACP5 MNDA CSK MAP7 CAV2 BZW2 ACAD8 CA3 LPP NNT ALOX5 CSRP2 CYB5A ARHGEF10 COL7A1 BCR AKT3 GMDS C1QC COL16A1 LUZP1 MAPRE3 COL1A1 ACVRL1 CTTNBP2NL AGER DTX3L MYO1G ARPC4 CNN1 ARPC5 NASP C6 DUSP23 ANPEP IDO1 MFAP4 DDAH1 NAGK ALDH3B1 ANK3 DHCR24 BAG2 ARGLU1 MRC1 ALDH1A1 COL14A1 C1S MYO6 COL8A1 CYB5R2 DECR2 EXOC7 ECM1 CPNE8 ACE CRMP1 DOCK2 CAV1 APOH AQP4 MTUS1 CACNA2D2 NFKB2 NEBL COL5A1 AK4 ANGPTL2 MOXD1 ATL1 LDB3 CYP27A1 C5AR1 CD74 CTNND1 DLL4 COG4 EFHD2 ARVCF ATG7 DYSF BGN DPYSL3 LYN LMO7 NFAT5 ATM CCDC88A AHCYL2 NEU1 CADPS2 MYZAP BMP5 DDR2 ITGA2 MMP2 LTBP1 CPVL CRIP2 LYAR NCKIPSD CD14 MCCC2 CORO7 MYO9B MAPKAPK3 ITGB4 ARHGAP29 ITGA6 CDH5 CACNA2D1 CSPG4 CA4 MPDZ ANK2 MTHFD1L COL6A2 DOCK8 ACSS3 ECE1 COLEC12 ABI3BP ACADL CDKAL1 MYO5C COL6A1 DOCK10 ANGPT2 MECP2 AACS NFS1 ITGA3 EFEMP1 MCF2L ARHGEF16 AGO1 LY75 ARHGEF17 CYP1B1 CLIC6 KCTD12 ACOT8 CXADR AOX1 COL5A2 CAPG ARPC1B LIMK1 IFIT3 C4BPA MAP3K5 ARHGEF12 DES NEDD4 BCAR1 ALOX15B DTYMK NKRF COL1A2 AGR2 DOCK6 DDX60 LMNB1 MYLK ADAMTSL3 ASPA MAOB CDK17 MME DOCK9 CMPK2 MRC2 ATP6V0A2 CRIP1 MAN2C1 APP CTNNAL1 DIAPH1 ARHGDIB CRYM EDNRB DIP2C BIN2 COL6A6 CAPS CORO2B CFL1 LRCH1 MAN2B1 CNPY3 ACAT2 MRTFB ATP6V1F CTSL DCN CCN1 ANO6 CD109 MYL9 MMP14

Column: ERJ-00221-2020.Table_S4a.xlsx-SignificantlyRegulated-gene_name
Genes (108): CALD1 RCN3 ACP3 ACAD8 NDNF SLC34A2 PHLDB1 P4HA2 CDCP1 CSRP2 CD47 STS FAP LMO7 LIPG ATP8A1 SCIN TPST1 GPX8 SH3PXD2A BMP1 MX1 ALPL C1orf116 CRTAP THBS1 FLNC SCEL TGFB1 C1GALT1 SERPINE1 GALNT3 TNC LTBP2 INPP4B EMILIN1 TAGLN SLC43A3 RUNX1 VCAN TGFBI AGR2 HTRA1 RAB25 TNFAIP6 COL1A2 P3H3 ALDH1L2 GPRC5A AQP4 ACADSB FN1 HTRA3 ABCA3 SUB1 ALDH3A1 IGFBP7 SLC25A10 GFPT2 SLC25A22 COL5A1 ZFP36L1 TMEM119 HMOX1 THBS2 ITGA6 GPC6 MMP12 EPHB2 ADGRF5 CHI3L1 SPARC PTPN1 SFTPB SULF1 UCHL1 PDLIM4 GLS MYO1G KANK4 COL7A1 MXRA5 FKBP7 ANGPTL2 PLOD2 DPP4 TPM1 PCOLCE TMEM63B MRC2 DPYSL3 CD55 AEBP1 CYP51A1 SPON1 CLEC11A COL3A1 OCLN PTK7 ATP1B1 FKBP10 MUC1 LMCD1 TACC2 SERPINB5 PALLD SERPINE2 NNMT
